Gene lists read by software from the paper's tables and supplementary files (Rummagene). Names were converted to human gene symbols, whatever the organism studied; row order is not kept.

Genes (21): ADRB2, CCDC88C, CHI3L1, CTNNAL1, DLG2, EYA1, GADL1, HOXC10, HOXD8, KCNMA1, KCNS3, MYL2, MYL6, MYOZ2, PADI2, PDLIM1, PLCL2, RBM20, SIM1, SMYD2, SNTB1
Column: pone.0200732.s004.docx-0-Gene_Name
Caption: The most significant differentially expressed genes between LL and SS are shown in **S3 Table**  Top 30 most significant genes detected in Longissimus lumborum (LL) vs. Supraspinatus (SS) pairwise comparison.Positive log2 fold change (Log2FC) means higher expression in LM vs. SS.(DOCX)  Click here for additional data file

Genes (76): ACACA, ADIPOQ, AK1, ANXA1, ANXA2, APOD, BCAT2, BPGM, CALM2, CAMK2D, CAPZB, CAT, CAV1, CAV2, CAVIN4, CHI3L1, DDIT4L, DGAT2, DRD1, ENO1, FABP4, FBP2, FBXO9, FDFT1, FIS1, FLOT1, FXR1, GADL1, GAPDH, GDE1, GK5, GPAM, GPD1, GPI, HACD2, IAH1, IDI1, IP6K3, KDSR, LAMTOR3, LDHA, LEP, LIN7C, MSTN, MYLK2, NDUFAF2, NR4A2, ODC1, ORMDL3, P2RY1, PGAM2, PGK1, PGM1, PGP, PIGL, PPARG, PPP1R2, PPP3CA, PRKAG3, PRKCA, PSPH, PYGM, S100A16, S100B, SHISA2, SKAP2, SMYD2, STAT5B, SULT1A1, TALDO1, TMBIM6, TNNT3, TPI1, TRIM13, TSPAN17, YWHAG
Column: pone.0200732.s005.xlsx-Hoja1-Unnamed_0
Caption: With regard to the comparison ST vs. GM (**S4 Table**)  Genes contributing to the Gene Ontology terms analyzed.Gene name: gene Ensembl ID.(XLSX)  Click here for additional data file

Genes (28): ABHD2, ACTC1, ADRB2, AK3, ANKRD1, ARG2, COQ8A, CPT1B, CYP2E1, DDRGK1, DLC1, GPAT4, IDH2, IDH3B, KCNMA1, LGI1, LMCD1, MYL3, PFKFB2, PLIN5, PM20D1, PPP1R3B, PTGIS, RGS2, SLC16A1, TECRL, TNNC1, TNNT1
Column: pone.0200732.s005.xlsx-Hoja1-Unnamed_1
Caption: With regard to the comparison ST vs. GM (**S4 Table**)  Genes contributing to the Gene Ontology terms analyzed.Gene name: gene Ensembl ID.(XLSX)  Click here for additional data file

Genes (95): ANXA2, ANXA4, APOD, ARCN1, ASPN, BPGM, BTG1, CAV1, CAV2, CCN2, CDH5, CLIC4, CNN3, CPQ, DNAJC3, DRD1, DUSP6, EEF1B2, EEF1D, EIF2S1, EIF5A, ETF1, FBP2, FKBP1A, FLOT1, FOS, GAPDH, GCLM, GJA1, GLRX3, GPD1, GPI, ID2, IP6K3, KITLG, MGP, MICAL2, MRPL17, MRPL3, MRPL51, MRPS23, MRPS33, MRPS5, MSN, NDUFV2, NR4A2, PAIP2, PAM, PGAM2, PGK1, PGM1, PGP, PTGS2, PYGM, RBM8A, RHOA, RILPL1, RPL11, RPL13A, RPL18, RPL18A, RPL23, RPL23A, RPL26, RPL28, RPL29, RPL3, RPL31, RPL35, RPL36, RPL36A, RPL37, RPL5, RPL6, RPL7, RPL9, RPS13, RPS15A, RPS17, RPS18, RPS19, RPS20, RPS27L, RPS29, RPS3, RPS3A, RPS7, RPS8, S1PR1, SBDS, SSB, TAGLN2, TPI1, VIM, WARS2
Column: pone.0200732.s005.xlsx-Hoja1-Unnamed_3
Caption: With regard to the comparison ST vs. GM (**S4 Table**)  Genes contributing to the Gene Ontology terms analyzed.Gene name: gene Ensembl ID.(XLSX)  Click here for additional data file

Genes (21): ABHD2, ACTC1, ADRB2, ARG2, BAX, CERS4, CHRNA1, ERAP2, KCNJ2, KCNMA1, LELP1, LTA4H, MAP2K6, MRPS18A, MYL2, PFKFB2, PM20D1, PPP1R3B, RPL22L1, SLC25A25, TNNC1
Column: pone.0200732.s005.xlsx-Hoja1-Unnamed_4
Caption: With regard to the comparison ST vs. GM (**S4 Table**)  Genes contributing to the Gene Ontology terms analyzed.Gene name: gene Ensembl ID.(XLSX)  Click here for additional data file

Genes (32): BPGM, CALM2, CAMK2D, CAVIN4, CHI3L1, DRD1, FBP2, FLOT1, FOS, GAPDH, GCLM, GLRX3, GPD1, GPI, LDHA, MEF2C, MSTN, MYLK2, NDUFAF2, NDUFS4, NR4A1, PGAM2, PGK1, PGM1, PGP, PPP1R2, PRKAG3, PYGM, SGCB, SUCLA2, SUMO1, TPI1
Column: pone.0200732.s005.xlsx-Hoja1-Unnamed_6
Caption: With regard to the comparison ST vs. GM (**S4 Table**)  Genes contributing to the Gene Ontology terms analyzed.Gene name: gene Ensembl ID.(XLSX)  Click here for additional data file

Genes (14): ACTC1, ADRB2, DGAT2, GFPT2, IDH2, KCNJ2, KCNMA1, LDHB, MAP2K6, MYL2, MYL3, PFKFB2, PPP1R3B, TNNC1
Column: pone.0200732.s005.xlsx-Hoja1-Unnamed_7
Caption: With regard to the comparison ST vs. GM (**S4 Table**)  Genes contributing to the Gene Ontology terms analyzed.Gene name: gene Ensembl ID.(XLSX)  Click here for additional data file

Genes (43): ACACA, ADIPOQ, ANXA1, ANXA2, ANXA4, BCAT2, CALM2, CAST, CAT, CEBPG, DUSP26, ERP29, FABP4, GADD45A, HACD2, HSD17B12, ITIH5, LAMP1, LEP, LYNX1, MPP1, MSTN, MYLK2, NENF, NR1D1, OAT, OAZ1, PCK1, PCNA, PPP1R1B, PPP1R2, PPP3CA, PRKAG3, PRKCA, PSPH, PTPRF, S100A14, S100B, SLC25A19, SORD, TCAP, TMBIM6, USP1
Column: pone.0200732.s005.xlsx-Hoja1-Unnamed_9
Caption: With regard to the comparison ST vs. GM (**S4 Table**)  Genes contributing to the Gene Ontology terms analyzed.Gene name: gene Ensembl ID.(XLSX)  Click here for additional data file

Genes (12): ACADVL, ACTC1, ANKRD1, COQ8A, DUSP10, GOT1, LMCD1, MYL3, PLN, PRKG1, TNNC1, TRIB2
Column: pone.0200732.s005.xlsx-Hoja1-Unnamed_10
Caption: With regard to the comparison ST vs. GM (**S4 Table**)  Genes contributing to the Gene Ontology terms analyzed.Gene name: gene Ensembl ID.(XLSX)  Click here for additional data file

Genes (11): ACTB, HOXD8, METTL21C, MYBPH, MYL2, MYL3, MYL6, MYOZ2, TNNC1, TNNT1, TPM3
Column: pone.0200732.s002.docx-0-Gene
Caption: using the SuperScript®III Transcriptase (Invitrogen) with primers Oligo-dT (Invitrogen) following the manufacturer’s instructions. Primers (**S1 Table**)  Primers used for qPCR validation analysis.(DOCX)  Click here for additional data file

Paper: PMC6057623
